Paper: PMC11577569
Source: Rummagene, which extracts columns of genes from supplementary tables. Genes are given as human symbols even where the study used another organism, and not in the table's order.

Column: mmc1.pdf-34-Unnamed_3
Genes (23): ADCY5, ASAP2, C1orf87, CACNA2D3, CHRM3, DDX1, DENND2D, EEFSEC, EML4, MFAP2, NR4A2, PABPC4, PID1, RARB, RBMS3, SLC30A10, SLMAP, TESK2, TGFB2, TNS1, TWIST2, VGLL4, ZBTB38

Column: mmc1.pdf-35-Nearest_gene_s
Genes (23): ADAM19, ADGRG6, AGER, AMZ1, ARMC2, BTC, CCDC69, CITED2, FAM13A, FGF18, HHIP, HSPA4, HTR4, ID4, IER3, ITGA1, MECOM, NPNT, PRL, RFX6, RREB1, SPATA9, TNPO1

Column: mmc1.pdf-36-Nearest_gene_s
Genes (23): ADAMTSL3, ASTN2, BMAL1, CCDC91, CDC123, CHRNA3, COL15A1, DTWD1, ELAVL2, GLIS3, ITGB8, LRMDA, MED13L, MFHAS1, PRSS23, RASEF, RIN3, SERP2, SFTPD, SNRPF, STN1, THSD4, ZKSCAN1

Column: mmc1.pdf-37-Nearest_gene_s
Genes (13): CFDP1, DMWD, EFCAB5, KCNE2, MICAL3, MTCL1, RPL23, SOX9, SPMIP8, SPPL2C, SYN3, TEKT5, THRA
